Source: Rummagene, which extracts columns of genes from supplementary tables. Genes are given as human symbols even where the study used another organism, and not in the table's order.

Genes (13): ACTN1, AKT3, CTNNB1, CXCL8, ICAM1, ITGAV, ITGB3, PIK3CA, PIK3R1, PIK3R3, PTGS2, RAC1, VCAM1
Column: 13046_2017_495_MOESM1_ESM.docx-1-Gene_symbol

Genes (11): ACTN1, AKT3, CTNNB1, CXCL8, ICAM1, ITGAV, PIK3CA, PIK3R3, PTGS2, RAC1, VCAM1
Column: 13046_2017_495_MOESM1_ESM.docx-2-Gene_name

Paper: PMC5296960
